Paper: PMC11237841
Source: Rummagene, which extracts columns of genes from supplementary tables. Genes are given as human symbols even where the study used another organism, and not in the table's order.

Column: Table_2.pdf-0-Supplementary_Table_2_List_of_Taqman_qRT-PCR_probes_used_for_validation_studies
Genes (6): CCL2, CYP19A1, GREM1, IL6, S1PR1, TWIST1
